Paper: PMC8255372
Source: Rummagene, which extracts columns of genes from supplementary tables. Genes are given as human symbols even where the study used another organism, and not in the table's order.

Column: fvets-08-670811.nxml--Genes
Caption: receptors (CD25, CD44, CD62L) were adapted from the available literature and are shown in **Table 1**  Details of various primers used in the studyTLR2TLR4MPOCD25CD44CD62LGAPDHβ-Actin
Genes (6): CD44, GAPDH, MPO, SELL, TLR2, TLR4
